Paper: PMC12221223 (part 1 of 2)
Source: Rummagene, which extracts columns of genes from supplementary tables. Genes are given as human symbols even where the study used another organism, and not in the table's order.

Column: can-24-3904_table_s3_suppst3.xlsx-dge_Atac-Unnamed_8
Genes (2365): A1CF, AASS, ABCA13, ABCB1, ABCB11, ABCB4, ABCB5, ABCC4, ABCD3, ABCE1, ABHD17C, ABI1, ABI3BP, ABLIM1, ABR, ABRA, ACAA2, ACSS3, ACTA1, ACTBL2, ACTC1, ACTR3, ACTR3B, ACVR1, ACVR1C, ACVR2A, ADAM12, ADAM17, ADAM19, ADAM23, ADAM29, ADAM30, ADAMTS12, ADAMTS14, ADAMTS16, ADAMTS3, ADAMTS5, ADAMTS9, ADAMTSL1, ADCY2, ADCYAP1, ADD3, ADGRA3, ADGRB3, ADGRD1, ADGRG6, ADGRL2, ADGRL3, ADGRL4, ADHFE1, ADI1, ADO, ADRA1B, ADSS2, AEBP2, AFAP1, AFAP1L2, AFF1, AFF2, AGBL1, AGFG1, AGK, AGO2, AGPAT4, AGPS, AGTR1, AGXT2, AHCTF1, AHI1, AHR, AIFM1, AIG1, AIMP1, AJAP1, AKAP9, AKIRIN2, AKNA, ALDH1A1, ALG10, ALG2, ALK, ALKBH3, ALOX5, ALOXE3, ALPK2, AMBP, AMELX, AMMECR1, AMOT, AMOTL2, AMPH, AMTN, AMY1C, AMZ2, ANGPTL2, ANK3, ANKRD20A1, ANKRD26, ANKRD28, ANKRD30A, ANKRD50, ANKRD7, ANO2, ANO3, ANO5, ANTXR1, ANXA1, ANXA2, ANXA2R, ANXA5, ANXA7, AOAH, AOC1, AP3M1, APBA2, APC, API5, APLNR, APOB, APOLD1, APOOL, APPL2, APRT, AR, ARAP2, ARFGEF1, ARHGAP10, ARHGAP12, ARHGAP15, ARHGAP18, ARHGAP24, ARHGAP26, ARHGAP42, ARHGEF10, ARHGEF26, ARHGEF33, ARHGEF4, ARHGEF5, ARHGEF9, ARID1B, ARK2N, ARL14EP, ARL4A, ARL4C, ARPP21, ARRDC3, ARRDC4, ARSJ, ART3, ASAH2, ASAP1, ASAP2, ASIC2, ASPH, ASPN, ASTN1, ASTN2, ASXL3, ATG12, ATG13, ATG4A, ATG9B, ATIC, ATM, ATOH8, ATP10A, ATP10B, ATP10D, ATP13A4, ATP23, ATP2B1, ATP5MC3, ATP5PF, ATP6V0A4, ATP6V0D2, ATP6V1D, ATP6V1H, ATRNL1, ATXN7, ATXN7L1, ATXN7L3B, AUH, AUTS2, AVL9, AVPR1A, AXIN2, B3GALNT1, B3GALT1, B3GALT2, B3GAT1, B3GAT2, B4GALNT3, BACH1, BACH2, BARD1, BARHL2, BASP1, BAZ2B, BBOX1, BCAR3, BCCIP, BCHE, BCKDHB, BCL11A, BCL11B, BCL2, BCL2L13, BCL6, BCLAF1, BCOR, BDKRB2, BEND3, BEND5, BEST4, BHLHE22, BICC1, BIRC2, BLID, BMP2, BMP6, BMP8A, BMPER, BMPR1A, BMPR1B, BOD1L1, BORCS5, BORCS8-MEF2B, BPGM, BPNT2, BRINP1, BRINP2, BRINP3, BSX, C10orf105, C10orf120, C1D, C1QTNF7, C1QTNF9, C1orf174, C3orf80, C6, C7, C8orf48, CAB39, CABLES1, CACNA1E, CACNA2D1, CACNB2, CACNG5, CADM1, CADM2, CALB1, CALCA, CALCRL, CALM2, CALN1, CAMK1D, CAMK1G, CAMK2D, CAMK2G, CAMK4, CAMKK1, CAND1, CAPNS2, CAPSL, CAPZA2, CARD18, CARF, CARNMT1, CAV2, CAVIN2, CAVIN4, CBLB, CBLL1, CBLN2, CCDC107, CCDC148, CCDC169-SOHLH2, CCDC28A, CCDC3, CCDC47, CCDC59, CCDC6, CCDC60, CCDC68, CCDC71L, CCDC90B, CCL13, CCN2, CCNG1, CCNH, CCSER2, CCT2, CD109, CD180, CD36, CD3E, CD44, CD55, CD74, CD81, CD96, CD99L2, CDC42EP3, CDC45, CDCA3, CDCA7, CDH10, CDH11, CDH12, CDH17, CDH18, CDH19, CDH2, CDH20, CDH4, CDH5, CDH6, CDH7, CDH8, CDH9, CDHR1, CDK1, CDK13, CDK14, CDK5RAP2, CDK6, CDKN2A, CDT1, CEBPD, CEBPZOS, CECR2, CELF2, CELF4, CENPC, CENPE, CENPW, CEP78, CEP85L, CETN3, CFAP418, CFTR, CHAC2, CHAMP1, CHD1, CHD6, CHD7, CHORDC1, CHRAC1, CHRM2, CHRM4, CHRM5, CHRNA1, CHST9, CHSY3, CIBAR1, CIMIP5, CITED1, CITED2, CLCA2, CLDN20, CLDN22, CLEC14A, CLEC3A, CLEC5A, CLHC1, CLINT1, CLIP4, CLNK, CLSTN2, CLUH, CLVS1, CLVS2, CLXN, CMPK2, CNGB3, CNR1, CNTN3, CNTN5, CNTN6, CNTNAP2, CNTNAP4, CNTNAP5, COBL, COL10A1, COL12A1, COL14A1, COL3A1, COL4A2, COL5A2, COMMD9, COPS8, COX10, COX20, COX6C, COX7C, COX8C, COXFA4, CPA6, CPAP, CPED1, CPLANE1, CPLX2, CPLX4, CPNE8, CPQ, CPS1, CPXCR1, CPXM2, CRB1, CRBN, CRH, CRHBP, CRIM1, CRNKL1, CRY1, CRYZ, CSMD2, CSMD3, CSNK1G3, CSPP1, CSRP2, CSTF2, CSTF2T, CTBS, CTDP1, CTIF, CTNNA1, CTNNA2, CTNNA3, CTNNB1, CTNND2, CTSL, CTSO, CTTNBP2, CUL1, CUL3, CWC22, CWF19L2, CXADR, CXCL12, CXCR4, CXXC4, CXorf66, CYLC1, CYP17A1, CYP2J2, CYP4A11, CYP4X1, CYP51A1, CYP7B1, CYRIB, CYYR1, DAAM1, DAB2, DACH1, DACH2, DAGLB, DAOA, DAP, DARS1, DCAF12L1, DCC, DCDC2C, DCLK2, DCN, DCP2, DCSTAMP, DCT, DCUN1D4, DDHD1, DDI1, DDIT4L, DDX11, DDX18, DDX41, DDX42, DDX50, DDX53, DDX60, DECR1, DEFB1, DEFB123, DENND1A, DENND1B, DENND3, DENND4C, DEPDC7, DGKB, DHCR24, DHFR2, DHRS9, DHX33, DHX35, DHX57, DIAPH2, DIMT1, DIO1, DIO2, DIP2C, DIPK2A, DIRAS2, DISP3, DKK1, DKK2, DLC1, DLG2, DLL1, DLX2, DLX5, DLX6, DMD, DMRT2, DMRTA1, DMRTA2, DMTF1, DMXL1, DNAAF10, DNAH10, DNAH5, DNAH9, DNAJB12, DNAJB6, DNAJC21, DNAJC27, DNAJC3, DNAJC5B, DNER, DNMBP, DOCK5, DOCK8, DOK5, DPP10, DPP4, DPP6, DPPA4, DPY19L1, DPYS, DPYSL2, DPYSL3, DR1, DRD1, DROSHA, DSC2, DSC3, DSCAML1, DSE, DSEL, DSG1, DSG3, DSN1, DSPP, DST, DTHD1, DTWD2, DUSP26, DUSP4, DUSP5, DUSP6, DYNC1I1, DYNC1LI2, DYNC2H1, DYNC2LI1, DYNLRB2, DYNLT5, DYRK2, EBAG9, EBF1, EBF2, EBF3, ECHDC1, ECI2, EDA, EDA2R, EDEM1, EDIL3, EDNRA, EDRF1, EEA1, EED, EEF1A1, EFEMP1, EFNA5, EFNB1, EFNB2, EFR3A, EGLN3, EHHADH, EHMT1, EIF2S3B, EIF3A, EIF3E, EIF4E, ELAC1, ELAC2, ELAPOR2, ELK3, ELL, ELL2, ELOA2, ELP5, EMB, EMC2, EMC6, EMCN, EML3, EML6, EMP1, EN1, ENC1, ENO4, ENPP1, ENPP2, ENTREP1, EPAS1, EPB41L4A, EPC1, EPC2, EPHA3, EPHA4, EPHA5, EPHA7, EPHB6, EPM2A, EPS8, ERBB4, ERBIN, ERMN, ERO1A, ERP44, ERVFRD-1, ERVMER34-1, ESR1, ESRRG, ETNK1, ETV1, EVL, EXOC2, EXOC6, EXT1, EXTL2, EYA1, EYA2, EYS, F3, FAAP20, FABP12, FABP7, FAM107A, FAM110B, FAM133A, FAM133B, FAM135B, FAM13C, FAM168B, FAM170B, FAM171B, FAM174A, FAM180A, FAM193B, FAM241A, FAM3C, FAM3D, FAM53B, FANCL, FAP, FARS2, FARSB, FAS, FASTKD3, FAT3, FAT4, FAXDC2, FBN1, FBN2, FBXL7, FBXO30, FBXO31, FBXO34, FBXO7, FBXW11, FDCSP, FER, FERMT1, FEZ2, FEZF1, FEZF2, FGF1, FGF10, FGF13, FGF23, FGF9, FGFR1, FGFR2, FGFRL1, FGG, FIBIN, FIGN, FIGNL1, FKBP4, FLNA, FLRT2, FMR1, FMR1NB, FN1, FNDC1, FNIP1, FNTB, FOS, FOXA1, FOXB1, FOXB2, FOXC1, FOXD1, FOXL1, FOXN3, FOXP1, FOXP2, FREM2, FRG2C, FRK, FRMD4A, FRY, FRYL, FRZB, FSD1L, FSHR, FSIP2, FSTL1, FSTL5, FTHL17, FTMT, FTSJ3, FUT8, FZD1, FZD10, FZD5, FZD6, FZD8, G3BP1, GABRA2, GABRG2, GABRG3, GALNS, GALNT17, GALNT3, GALNT4, GALNT5, GALNT7, GALNT9, GALNTL6, GALR1, GAP43, GAPDH, GARIN1A, GARIN1B, GARIN6, GAS1, GAS7, GASK1B, GATA3, GATA4, GATA6, GATB, GBE1, GBX2, GCG, GCNT1, GCSAM, GFRA1, GFRA3, GHITM, GHR, GIMAP4, GIN1, GINM1, GK, GK2, GLCE, GLDC, GLIS1, GLOD4, GLRA1, GLRX, GLRX3, GLS, GLUD1, GLUD2, GMDS, GMFB, GMPR, GNA13, GNAI1, GNAT3, GNB1, GNG12, GNG5, GNPDA2, GOLPH3, GOT2, GP2, GPAM, GPC3, GPC5, GPCPD1, GPR139, GPR151, GPR160, GPR174, GPR31, GPR37, GPR45, GPR6, GPR65, GPRC5B, GRAMD2B, GRB10, GRB14, GREM2, GRIA1, GRIA3, GRID1, GRIK1, GRIK2, GRIN2A, GRIN2B, GRK5, GRM3, GRM7, GRM8, GSAP, GSDMC, GSE1, GTF3C3, GUCA1C, GUCA2B, GUCY1A2, GUF1, GXYLT1, GYG1, GYPA, GYPC, GZMB, H2AP, H4C6, HAAO, HABP2, HACE1, HAO1, HAPLN1, HAS2, HAVCR1, HBB, HCN1, HDAC8, HDDC2, HEBP2, HECA, HELLS, HEMK2, HENMT1, HERC3, HERPUD2, HES1, HGF, HIF1A, HINT1, HINT3, HIPK3, HIVEP2, HK3, HLX, HMGA2, HMGB2, HMGCS1, HMGN5, HMSD, HNF4G, HNMT, HNRNPA3, HNRNPF, HNRNPH3, HOXA5, HOXD1, HPCAL1, HPDL, HPRT1, HRH1, HRH4, HS3ST2, HS3ST3A1, HS3ST3B1, HS3ST4, HS3ST5, HSBP1, HSD17B4, HSD3B1, HSF2, HSP90B1, HSPA13, HSPA4L, HSPA8, HSPA9, HTR1A, HTR1B, HTR1E, HUNK, HUWE1, HYOU1, IAPP, ICE1, ID2, ID4, IDH2, IDH3G, IDS, IFI44, IFI44L, IFIT1B, IFITM10, IFNGR1, IGF1, IGF2R, IGFBP7, IKBIP, IL10RA, IL12A, IL12B, IL15, IL15RA, IL18BP, IL1RAPL1, IL1RAPL2, IL21R, IL31, IL33, IL33R, IL5RA, IL6ST, IL7, IL7R, IMMP2L, IMP4, IMPG1, ING3, ING5, INHBB, INO80D, INPP4B, INPP5F, INSC, INSIG1, INTS11, INTU, INVS, IPCEF1, IPMK, IPPK, IQGAP2, IQUB, IRAK1BP1, IRS1, IRX1, IRX4, ISCA2, ISL1, ISM1, ISOC1, ITGA1, ITGA2, ITGA4, ITGA8, ITGAV, ITGB1, ITGBL1, ITM2A, ITM2C, ITPK1, ITPRID2, IVL, JADE1, JAK1, JAK2, JAKMIP3, JAM3, JARID2, JHY, JKAMP, JMJD4, KANK1, KANK4, KAT6A, KATNIP, KAZALD1, KAZN, KCNA4, KCNAB3, KCNC2, KCND2, KCNE4, KCNH1, KCNH5, KCNH7, KCNH8, KCNIP4, KCNJ2, KCNJ3, KCNK10, KCNK16, KCNMA1, KCNN2, KCNQ5, KCNS3, KCNU1, KCTD1, KCTD14, KCTD16, KCTD3, KDM4C, KDM7A, KHDC1, KHDRBS3, KIAA0408, KIAA1217, KIAA1549L, KIDINS220, KIF26B, KIF2A, KIF2B, KIF5C, KIRREL3, KIT, KITLG, KLF10, KLF11, KLF3, KLF6, KLF7, KLF9, KLHDC4, KLHL1, KLHL13, KLHL29, KLHL38, KLHL4, KLHL41, KMT2E, KPNA2, KRR1, KRTAP11-1, KRTAP19-8, KRTAP2-4, KRTAP21-3, KYNU, LAMA2, LAMP2, LAMTOR3, LANCL1, LANCL2, LAP3, LARP1, LARP1B, LBX2, LCA5, LCOR, LCP1, LDB2, LGALS3, LGALS9B, LHCGR, LHFPL2, LHX4, LHX9, LIAT1, LIMD2, LIMS1, LINGO2, LIPG, LIPJ, LLGL2, LMBRD1, LMCD1, LMNB1, LMO3, LMO4, LMX1A, LNPEP, LONRF1, LOX, LPA, LPAR1, LPCAT2, LPIN1, LRAT, LRBA, LRFN2, LRGUK, LRIG1, LRIG3, LRP12, LRP1B, LRRC18, LRRC19, LRRC37A3, LRRC3B, LRRC4, LRRC4C, LRRC7, LRRC70, LRRC8C, LRRC8D, LRRCC1, LRRIQ3, LRRN3, LRRTM1, LRRTM4, LRTM1, LSAMP, LSM11, LSM6, LSMEM1, LTA4H, LTBP1, LTBP3, LUZP2, LY6K, LYN, LYSMD3, LYSMD4, LZTS1, LZTS2, MAB21L2, MACIR, MAFB, MAGEB2, MAGEC1, MAGEC2, MAGEH1, MAGI1, MAGI2, MALT1, MAML3, MAN1A1, MAN2A1, MAP1LC3C, MAP2, MAP3K3, MAP3K4, MAP3K7, MAP7, MAP7D3, MAPK8, MAPK9, MARCKS, MAST4, MAT2B, MATN1, MBD2, MBIP, MBL2, MBNL3, MBP, MC2R, MC4R, MCHR2, MCM6, MCOLN3, MCPH1, MCTP2, MDFIC, MDGA2, ME3, MEAK7, MECOM, MED13L, MED23, MED30, MEF2A, MEF2C, MET, METAP2, METTL14, METTL24, METTL25, MFAP3L, MFN2, MFSD6L, MGAM, MGAM2, MGAT4C, MIB2, MIER3, MINAR2, MIPOL1, MIS12, MIS18A, MIS18BP1, MKI67, MLANA, MLLT10, MMAA, MMAB, MMADHC, MMP10, MMP16, MMP19, MMP23B, MMP8, MMRN1, MMS22L, MNT, MOB1B, MOB4, MON2, MPC1, MPV17, MRC2, MROH2B, MRPL13, MRPL19, MRPL3, MRPL58, MRPS28, MRPS30, MRPS7, MS4A8, MSANTD3, MSANTD3-TMEFF1, MSC, MSGN1, MSN, MSRA, MSX2, MT1HL1, MTDH, MTERF1, MTF2, MTFR1, MTFR2, MTHFD1L, MTM1, MTMR14, MTNR1B, MTPN, MTR, MTRR, MTX2, MX2, MXD3, MXD4, MXI1, MXRA5, MXRA8, MYBL1, MYC, MYF6, MYH10, MYLK2, MYLK3, MYO3A, MYO6, MYOZ3, MYT1L, N4BP1, N4BP3, NAA11, NAA38, NAALADL2, NABP1, NADK2, NAF1, NANS, NAP1L1, NAP1L3, NAP1L4, NARS1, NARS2, NAV3, NBAS, NBEA, NBN, NCAM2, NCK2, NCOA1, NCOA7, NDRG1, NDST4, NDUFA13, NEBL, NECAB1, NECTIN3, NEDD4L, NEFM, NEGR1, NEIL3, NEK10, NEK7, NELL1, NEMP2, NETO1, NEURL1, NEUROD1, NEXN, NFATC1, NFE2L3, NFIB, NFIL3, NFKB1, NFKBIA, NHEJ1, NHLRC3, NHSL1, NID1, NIPA1, NIPAL1, NKAIN3, NKX2-5, NKX6-1, NKX6-2, NLGN1, NLGN4X, NMBR, NMUR2, NNAT, NNT, NOA1, NOBOX, NOCT, NOG, NOL11, NOM1, NOS1, NOSTRIN, NOX3, NPAS2, NPAS3, NPS, NPY, NPY2R, NR1D2, NR1H4, NR2F1, NR2F2, NR3C1, NR3C2, NR4A2, NR4A3, NRBF2, NRDE2, NREP, NRG1, NRG3, NRIP2, NRK, NRP1, NRP2, NRXN1, NRXN3, NSA2, NSMAF, NSMCE4A, NSUN2, NT5C1B-RDH14, NT5DC3, NT5E, NTAQ1, NTF3, NTM, NTN4, NTRK2, NTRK3, NUDT12, NUF2, NUP35, NUP43, NXNL2, NXPE2, NXPH1, NXPH2, OCIAD2, ODAD2, ODC1, OLFM3, OLIG3, OPALIN, OPCML, OPHN1, OPN3, OPRK1, OPRM1, OR13A1, OR14K1, OR1D5, OR2A4, OR2A42, OR2K2, OR2L5, OR2M5, OR2T4, OR2T6, OR4C12, OR52H1, OR52J3, OR52M1, OR5K4, OR6C75, OR8G5, ORC2, ORMDL1, OSBPL8, OSGIN2, OSR1, OTOL1, OTULIN, OTX1, OXCT1, OXR1, OXTR, P2RX5, P2RY10, PABPC4L, PACRG, PACRGL, PAIP1, PAK3, PAK5, PALMD, PAM, PANK3, PAPPA, PAPPA2, PAPSS2, PARD3, PARD3B, PARP8, PAWR, PAXIP1, PBDC1, PBX1, PCARE, PCDH10, PCDH11X, PCDH15, PCDH18, PCDH20, PCDH7, PCDHB1, PCED1B, PCF11, PCLO, PCMTD1, PCSK2, PCSK5, PDCD4, PDCD6IP, PDE10A, PDE1A, PDE3A, PDE4D, PDE7A, PDGFC, PDGFD, PDGFRL, PDHA2, PDLIM1, PDP1, PDS5A, PDZRN3, PDZRN4, PERP, PEX3, PEX7, PFKFB3, PFKP, PGAP1, PGCKA1, PGM1, PGM3, PGPEP1L, PGR, PGRMC2, PHACTR1, PHACTR2, PHAF1, PHF3, PHIP, PHLPP1, PHTF2, PHYHIPL, PI15, PID1, PIGN, PIK3C2G, PIK3C3, PIK3CD, PIK3R1, PINX1, PIP, PIP4K2A, PITX1, PITX2, PIWIL1, PJA2, PKDCC, PKIA, PKN2, PKP2, PKP3, PLA2G12A, PLA2G4A, PLAAT1, PLAC9, PLAGL1, PLB1, PLCB4, PLCE1, PLCG2, PLCL2, PLD5, PLEK2, PLEKHA1, PLEKHA3, PLEKHA7, PLEKHF2, PLEKHG1, PLEKHG6, PLEKHG7, PLEKHS1, PLLP, PLN, PLPP1, PLPP3, PLPP6, PLPPR1, PLPPR5, PLSCR4, PLXDC2, PMAIP1, PMCH, PMP2, PMP22, PNISR, PNPT1, PODXL, POFUT3, POFUT4, POLE4, POLG, POLI, POLR2A, POLR3D, POLR3G, POM121, POM121L12, PON3, POT1, POU1F1, POU3F1, POU3F2, POU3F4, PPARGC1A, PPARGC1B, PPAT, PPEF1, PPIC, PPIL4, PPM1H, PPP1R12A, PPP1R3A, PPP1R9A, PPP2R2B, PPP2R2D, PPP3R2, PPP4R2, PPP4R3A, PPWD1, PRCP, PRDM10, PRDM14, PRDM6, PRDM9, PRELID2, PRG4, PRICKLE1, PRIMA1, PRKAA2, PRKAG2, PRKAR2B, PRKCA, PRKCQ, PRKG1, PRKG2, PRKN, PRKRA, PRKX, PRL, PRLR, PRMT6, PRMT8, PROKR1, PROKR2, PRPF18, PRPF40A, PRPSAP1, PRR16, PRSS1, PRSS38, PRTFDC1, PSD, PSD2, PSIP1, PSMB7, PSMC5, PSME4, PSMG1, PSTPIP2, PTBP2, PTEN, PTF1A, PTGER4, PTGFR, PTN, PTPN12, PTPRB, PTPRC, PTPRD, PTPRG, PTPRN2, PTPRQ, PTPRZ1, PTTG1, PTTG1IP, PUF60, PUM3, PWP1, PXDN, PXDNL, PZP, QKI, QTMAN, R3HCC1L, RAB10, RAB11FIP2, RAB14, RAB20, RAB28, RAB2A, RAB30, RAB32, RAB38, RAB40A, RAB6C, RAD23B, RAET1L, RAF1, RALYL, RANBP17, RANBP6, RAP1GAP2, RAP1GDS1, RAPGEF2, RAPGEF3, RAPGEF6, RAPH1, RARS2, RASA1, RASEF, RASGEF1B, RASGRP3, RBFOX1, RBM19, RBM28, RBM7, RBMS3, RBPJ, RCN1, RCVRN, REEP3, REEP5, REPS1, RER1, RERGL, RETREG1, REV3L, RFLNA, RFPL4B, RFTN2, RFX3, RFXAP, RGMA, RGMB, RGPD3, RGPD4, RGS10, RGS17, RGS18, RGS20, RGS7, RHEB, RHOB, RHOBTB1, RHOBTB3, RHOJ, RICTOR, RIMOC1, RIMS1, RIN2, RIOK2, RIPK2, RIPOR2, RIT2, RNF113B, RNF144A, RNF146, RNF152, RNF19A, RNF217, RNF223, RNPC3, ROBO1, ROBO3, ROR2, RORA, RORB, RPA4, RPE, RPIA, RPL10L, RPL26L1, RPL27A, RPRM, RPS14, RPS25, RPS27L, RPS29, RPS6KA6, RREB1, RSPH3, RSPO3, RTL3, RTN4, RUFY1, RUNX1T1, RUNX2, RUNX3, RWDD3, RYR2, S1PR1, SALL1, SAMTOR, SAP30L, SASH1, SATB2, SAXO1, SBF2, SBSPON, SCAF8, SCAMP1, SCARA3, SCG2, SCHIP1, SCLT1, SCN10A, SCN1A, SCN7A, SDC2, SDCBP, SDF4, SDK1, SEC11C, SEL1L, SELENOP, SEMA3A, SEMA3C, SEMA3D, SEMA3E, SEMA5A, SEMA6A, SEMA6D, SENP6, SEPSECS, SERAC1, SERBP1, SERGEF, SERINC1, SERPINA3, SERPINA9, SERPINB8, SERPIND1, SERPINE2, SERPINI1, SERPINI2, SESTD1, SETBP1, SETD5, SETD9, SETMAR, SFMBT2, SFRP2, SFSWAP, SFT2D3, SFTPD, SGCE, SGCG, SGIP1, SGK1, SGMS1, SGO1, SH2B2, SH2D1A, SH3GL2, SH3GL3, SH3PXD2A, SH3RF1, SH3RF2, SHH, SHISA3, SHROOM4, SHTN1, SIAH2, SIK1, SINHCAF, SIRAL1, SIRT1, SIX1, SIX2, SIX3, SKAP2, SKOR2, SLC10A7, SLC12A2, SLC13A1, SLC14A1, SLC14A2, SLC15A4, SLC16A7, SLC18A1, SLC1A2, SLC22A13, SLC22A5, SLC24A3, SLC25A13, SLC25A31, SLC25A32, SLC25A33, SLC25A5, SLC26A4, SLC26A5, SLC26A7, SLC27A6, SLC29A3, SLC2A12, SLC2A13, SLC2A2, SLC2A9, SLC30A8, SLC31A2, SLC35B3, SLC35E2B, SLC35F1, SLC35F3, SLC35F4, SLC35G5, SLC38A11, SLC39A10, SLC39A11, SLC39A14, SLC44A1, SLC44A3, SLC44A5, SLC4A10, SLC4A1AP, SLC4A3, SLC4A4, SLC60A2, SLC66A3, SLC6A11, SLC6A14, SLC6A15, SLC7A1, SLC7A11, SLC8A1, SLC8A3, SLCO1C1, SLCO3A1, SLCO5A1, SLCO6A1, SLF1, SLIT1, SLIT3, SLITRK1, SLITRK2, SLITRK4, SLITRK6, SLK, SLN, SMAD3, SMARCA5, SMC2, SMC3, SMC5, SMCO3, SMG1, SMIM10, SMIM15, SMIM21, SMIM30, SMIM43, SMLR1, SMNDC1, SMPD1, SMPDL3A, SMYD3, SNAI2, SNCAIP, SND1, SNRPD1, SNRPF, SNTB1, SNTG1, SNX10, SNX16, SNX18, SNX19, SNX2, SNX9, SOD2, SORCS1, SORCS3, SORD, SOSTDC1, SOX11, SOX14, SOX17, SOX21, SOX4, SOX5, SOX6, SOX9, SP5, SPAG17, SPARCL1, SPATS1, SPATS2L, SPCS3, SPDYE4, SPHKAP, SPIN3, SPINK13, SPOCK1, SPOCK3, SPOPL, SPP2, SPRED2, SPRY1, SPRY2, SPTBN1, SPTLC3, SQLE, SQOR, SRD5A1, SREK1, SRFBP1, SRI, SRP19, SRPX, SRRM4, SSB, SSX2IP, ST3GAL1, ST3GAL2, ST6GALNAC5, ST7, ST8SIA1, ST8SIA2, ST8SIA3, ST8SIA4, ST8SIA6, STAB2, STAM2, STARD3NL, STARD4, STARD5, STARD8, STAT1, STAU2, STC1, STEAP1, STEAP2, STEAP4, STIM2, STK17B, STK32A, STK39, STMN1, STMP1, STN1, STON1-GTF2A1L, STRADA, STRN3, STX17, STX7, STXBP5, STXBP6, SUB1, SUCLG1, SULF2, SULT1C3, SUPV3L1, SVIL, SYK, SYN3, SYNCRIP, SYNE1, SYNJ2, SYT1, SYT16, SYTL2, TAB2, TAC1, TAF5, TAFA1, TAFA2, TAGAP, TANC1, TANC2, TAOK3, TAPT1, TARS1, TASOR, TBC1D2, TBC1D21, TBC1D32, TBC1D7, TBC1D9, TBC1D9B, TBCE, TBL1X, TBL1XR1, TBPL1, TBX15, TBX18, TBX4, TBXT, TCAF1, TCF21, TCF4, TCF7L2, TCIM, TCOF1, TDO2, TECRL, TEKT3, TENM1, TENM2, TENM3, TENM4, TENT4A, TENT5A, TENT5C, TENT5D, TERF1, TET1, TEX10, TEX13A, TEX35, TFAM, TFAP2D, TFEC, TGFB3, TGFBR1, TGFBR2, TGFBR3, TGFBRAP1, TGIF2LX, TGS1, THAP5, THAP6, THBS2, THOC2, THRB, THSD7B, THUMPD2, TIAL1, TICAM2, TIMD4, TIPARP, TLE4, TLK2, TLL1, TLR2, TLR4, TM2D1, TMA16, TMC1, TMCC3, TMED10, TMEFF1, TMEFF2, TMEM106B, TMEM107, TMEM11, TMEM114, TMEM119, TMEM120B, TMEM121, TMEM132B, TMEM132C, TMEM150C, TMEM161B, TMEM164, TMEM167A, TMEM168, TMEM182, TMEM184C, TMEM216, TMEM220, TMEM229A, TMEM232, TMEM233, TMEM240, TMEM242, TMEM243, TMEM252, TMEM260, TMEM268, TMEM273, TMEM45A, TMEM45B, TMEM47, TMEM51, TMEM60, TMEM64, TMPO, TMPRSS15, TMTC1, TMTC2, TMTC3, TMX1, TNFAIP3, TNFAIP8, TNFSF10, TNIP1, TNNI3K, TNP1, TNRC6A, TNS3, TOM1L1, TOX, TOX2, TOX3, TP53INP1, TPBG, TPD52, TPD52L1, TPD52L3, TPM1, TPO, TPTE, TRAF3IP2, TRAF3IP3, TRAFD1, TRAM1, TRAM1L1, TRAPPC12, TRAPPC13, TRHDE, TRIB1, TRIB2, TRIM2, TRIM23, TRIM24, TRIM32, TRIM36, TRIM55, TRIML1, TRMO, TRMT9B, TRNP1, TRO, TRPC7, TRPM6, TRPS1, TRPV4, TRUB1, TSHR, TSHZ2, TSLIG3A, TSLP, TSN, TSPAN12, TSPAN13, TSPAN14, TSPAN2, TSPAN5, TSPYL2, TTC39A, TTLL7, TUBB8, TUT7, TWIST2, TXLNB, TXN, TYR, TYW1, TYW3, TYW5, UBA6, UBASH3B, UBE2D2, UBE2E1, UBE2E2, UBE2E3, UBE2NL, UBE2QL1, UBE2U, UBE2V2, UBE3C, UBE3D, UBLCP1, UBTD2, UBXN2B, UBXN4, UCHL5, UCP1, UGCG, UGDH, UGT2A1, UGT2A3, UGT2B17, UHRF2, ULBP1, UNC5D, UNC80, UQCRQ, UROS, USE1, USP24, USP25, USP38, USP46, USP6NL, UST, UTP18, UTRN, VAC14, VAV3, VAX1, VCAM1, VCAN, VCX, VCX3B, VEGFC, VGLL3, VIPR2, VIT, VLDLR, VPS26C, VPS37C, VSIG2, VSTM2A, VWC2, VWC2L, WAPL, WARS2, WASL, WDR1, WDR11, WDR13, WDR25, WDR37, WDR75, WIPF1, WLS, WNT16, WNT2, WNT7A, WNT8B, WSB2, WSCD1, WT1, WWC1, WWC2, XDH, XIRP2, XKR3, XKR4, XKR9, XPNPEP1, XPO4, YAP1, YIPF5, YTHDC1, YTHDF3, ZBED8, ZBTB10, ZBTB17, ZBTB2, ZBTB20, ZBTB35, ZBTB38, ZBTB44, ZC2HC1A, ZC3H11D, ZC3H12C, ZC3H15, ZCCHC13, ZCCHC2, ZDHHC14, ZDHHC17, ZDHHC2, ZFAND5, ZFAT, ZFHX4, ZFP42, ZFP64, ZFR, ZFX, ZHX2, ZIC1, ZKSCAN2, ZMIZ1, ZNF18, ZNF185, ZNF202, ZNF217, ZNF239, ZNF281, ZNF311, ZNF32, ZNF33B, ZNF37A, ZNF397, ZNF438, ZNF462, ZNF485, ZNF486, ZNF487, ZNF507, ZNF511, ZNF518B, ZNF557, ZNF561, ZNF608, ZNF618, ZNF622, ZNF697, ZNF704, ZNF706, ZNF727, ZNF770, ZNF800, ZNF804A, ZNF804B, ZP4, ZPBP, ZPLD1, ZRANB1, ZRANB3, ZSWIM2, ZSWIM6, ZWINT, ZXDA, ZZEF1, ZZZ3
